Gene lists read by software from the paper's tables and supplementary files (Rummagene). Names were converted to human gene symbols, whatever the organism studied; row order is not kept.

Genes (17): IL17A, ITGA9, F2, CD40LG, PLA2G4A, RLN2, NFKBIZ, TNFSF14, IL32, CD40, NFKBIA, IL17F, WNT5A, PALMD, CD44, CLU, TBK1
Column: 41540_2025_545_MOESM1_ESM.pdf-3-CHUK

Paper: PMC12219892
